Paper: PMC7084536
Source: Rummagene, which extracts columns of genes from supplementary tables. Genes are given as human symbols even where the study used another organism, and not in the table's order.

Column: ijms-21-01755.nxml--Group
Caption: the amplification of cDNA bands of expected sizes. Primers for the multiplex RT-PCR library (**Table 2**)  Multiplex PCR primer setUSP12USP13USP14USP15USP16USP17USP18USP19USP20USP21USP22USP24USP26USP27USP28USP29USP31USP33USP34USP35USP36USP37USP38USP39USP41USP42USP43USP45USP46USP47USP48USP49USP50USP51USP52USP53USP54USPL1VCPIP1YOD1ZRANB1
Genes (7): BAG6 C6orf47 CLIC1 GPANK1 MSH5 PRB3 WHR1
